Source: Rummagene, which extracts columns of genes from supplementary tables. Genes are given as human symbols even where the study used another organism, and not in the table's order.

Genes (9): B2M, TBX1, LIPH, NFATC1, LYVE1, LIAS, PROX1, SOX18, FOXC2
Column: acn30001-0982.nxml--Variable
Caption: The expression of these genes for all **2**  Summary of association of expression levels of lymphatic and nonlymphatic genes with Spetzler-Martin (SM) grade, clinically observed edema and acute hemorrhage in AVMs using Spearman Rank Order CorrelationSMEdemaCCP valnAHCOUP-TFIISOX18PROX1NFATC1FOXC2TBX1LYVE1VEGF-CLSNestinB2M

Genes (17): GLI1, IHH, SOX18, B2M, PTCH1, FOXC2, VEGFA, PROX1, SHH, HEY2, NR2F2, NFATC1, LYVE1, CHD4, TBX1, DHH, GAPDH
Column: acn30001-0982-sd4.docx-0-Gene_ID
Caption: 40 cycles for the BioRad CFX96 Real-Time qPCR System. Human-specific primers are listed in **Table S1**  Table S1. List of FAM™ qRT-PCR primer sets against human genes (Applied Biosystems, Foster City, CA)

Paper: PMC4284124
